Paper: PMC8686565 (part 1 of 2)
Source: Rummagene, which extracts columns of genes from supplementary tables. Genes are given as human symbols even where the study used another organism, and not in the table's order.

Column: 12964_2021_801_MOESM5_ESM.xlsx-DEG_HDF_PLX_vs_DMSO_4_h-Unnamed_2
Caption: gene symbol were filtered out, retaining a total of 12,865 genes in HDF, and 1**4**  Additional file 4: Tables S4A–C. Differentially expressed genes in HDF treated with 2 µM of vemurafenib, in comparison to the corresponding time-matched DMSO control
Genes (120): ABCA1, ABHD18, ADM2, ADRA2A, AFAP1, AHRR, AKNA, APOL6, ARHGAP20, ARHGAP24, ARHGEF2, ARRDC3, ATF4, BMF, C17orf107, C9orf72, CARS1, CASS4, CDC42EP4, CDKN1B, CENPC, CH25H, CHAC1, CHST2, CYP1B1, DUSP6, EID2B, EMP1, ENC1, ERRFI1, ETV5, EVA1A, FAM43A, FAT3, FIBIN, FOXL1, FZD8, GADD45A, GDF15, GDNF, GFM2, GLCCI1, GOT1, GPR21, GPT2, GRB10, HIC1, HS3ST3A1, HUNK, IL1B, IL7R, INSIG1, IRF1, IRF2BP2, ITPKA, KCNG1, KCNJ8, KLF2, KLF9, LDLR, MAB21L1, MAFB, MAP3K8, MEIS2, MFHAS1, MID1, MID1IP1, MN1, MTHFD2, MYC, NEK6, NFIA, NFKBIE, NHSL1, NR4A2, PCDH1, PHC2, PIGP, PIK3R1, PLXNA2, POU2F2, PRLR, PRR15, PSPH, PTCH2, PTX3, RERE, RHOB, RIN2, SESN2, SH2B3, SH3BP1, SH3TC1, SLC25A30, SPRED2, SSH1, STARD13, STC2, SUSD6, TFAP2A, TIPARP, TLE2, TLR4, TMEM204, TNFSF15, TNFSF4, TRIB1, TRIB2, TRIB3, TRIM8, UBALD2, UBTD1, UPP1, WDR47, WSCD1, YARS1, ZNF331, ZNF548, ZNF608, ZNF703

Column: 12964_2021_801_MOESM5_ESM.xlsx-DEG_HDF_PLX_vs_DMSO_8_h-Unnamed_2
Genes (156): ABCA1, ACKR4, AHRR, AMOT, ARHGAP24, ASAP1, ASAP2, ATF4, ATP2A2, BHLHE41, CAMKK1, CD82, CDC42EP2, CEMIP, CHPT1, CHST2, CLTCL1, CORO2B, CRISPLD2, CSRP2, CYP1B1, DAPK2, DEGS1, DENND6B, DHCR24, DHCR7, DHX33, EMP1, ESM1, FADS1, FADS2, FAM124A, FAM167A, FAM43A, FDFT1, FERMT3, FHOD1, FLT1, FMNL3, FOXE1, FOXO3, FRMPD4, FZD8, GAS7, GBP1, GPR21, GRAMD2B, GRB10, GREM1, HMGCR, HSPA9, HSPB7, HUNK, IDI1, IGF2BP2, INSIG1, ITGA2, JPH2, KBTBD11, KCNG1, KCNK2, KIAA1755, KLF2, KLF9, KRAS, LBH, LDLR, LMO7, LMOD1, LPCAT1, LPCAT2, LRRC75B, MAB21L1, MAFB, MAP2, MAP3K14, MAP3K5, MAP4K4, MCU, MID1, MLPH, MRPS14, MSMO1, MTSS1, MYC, MYOCD, NARS1, NAV2, NCKAP5, NEK6, NHSL1, NOL4L, NR2F1, NXPH3, PBX1, PCDH1, PDE1C, PIP5KL1, PLEKHA6, PLXNA2, POU2F2, PTX3, PXN, RAB30, RAB9A, RASSF2, RCC2, RDH11, RGS16, RHOB, RNF112, RNF145, SAMD12, SC5D, SCD, SCUBE3, SEC14L2, SH2B3, SH3BP5L, SHISAL1, SIGLEC15, SLC17A5, SNAI2, SNTB1, SQLE, SREBF2, STARD4, STC2, STK32B, STX12, SYNC, SYNPO2, TBC1D4, TBX2, TGFBR1, TGFBR3, THEMIS2, TIPARP, TLE1, TMEM240, TMEM65, TMEM87A, TNFRSF11B, TRIB2, TRPC6, TSHZ2, TTC39C, TUBB2A, UPP1, USP53, VCAM1, VEGFC, WBP1L, WNK4, WNT5A, YWHAH

Column: 12964_2021_801_MOESM5_ESM.xlsx-DEG_HDF_PLX_vs_DMSO_18_h-Unnamed_2
Genes (798): A2M, ABCA1, ABCC9, ABHD2, ABHD4, ACAN, ACKR3, ACKR4, ACTA2, ACTB, ACTC1, ACTG1, ACTG2, ACTN1, ACTN4, ACTR3, ADAM19, ADAMTS14, ADAMTS2, ADAMTS5, ADAMTS7, ADAMTS8, ADAMTS9, ADAMTSL1, ADAMTSL4, ADAMTSL5, ADARB1, ADCY9, ADGRD1, AEN, AFF3, AHNAK2, AHRR, AJUBA, AK4, AKAP12, AKT3, ALDH1A1, ALDH1B1, ALDH4A1, ALS2CL, AMIGO2, AMMECR1L, AMOTL2, ANKH, ANKRD13A, ANKRD27, ANO1, ANO6, ANP32B, ANTXR1, APBB1IP, APEX1, ARHGAP18, ARHGAP22, ARHGAP29, ARHGAP42, ARHGEF7, ARMC9, ARNT2, ARPC5, ARRB2, ASF1B, ATL3, ATP10A, ATP2A2, ATP2B4, ATP6V0A1, ATP6V1B2, ATP8B1, ATP8B2, ATRIP, B4GALT5, BAMBI, BCAS3, BCL2L12, BDNF, BHLHE41, BLCAP, BMF, BOLA3, C1QBP, C1RL, C1orf198, C21orf58, C5orf34, C6orf132, CACNA1C, CADM1, CALD1, CAMK1G, CAMK2D, CAMK2N1, CAMSAP2, CAP1, CAP2, CASP8, CCDC34, CCDC71L, CCN1, CCN2, CCNYL1, CCSER2, CD82, CDC14A, CDC42EP2, CDC42EP3, CDC45, CDC6, CDCA4, CDCA7L, CDCA8, CDK2AP2, CDK4, CDKN2C, CEMIP, CENPA, CENPF, CENPK, CENPM, CENPV, CEP78, CEP85, CFI, CHEK2, CHST15, CHST2, CILK1, CKB, CKS1B, CKS2, CLIC3, CLIP4, CLN6, CLUL1, CMIP, CMTM4, CNN1, CNN2, CNST, COA1, COL12A1, COL5A3, COLEC12, COMTD1, COPRS, COQ3, COQ7, CORIN, CORO2B, CPA4, CPT1A, CREBRF, CRIM1, CRISPLD2, CRYAB, CRYBG1, CSRP2, CSTF2, CTIF, CTNNA1, CTNND1, CXCL12, CXCL2, CXCL3, CYB5R2, CYP1B1, CYTH3, DAAM2, DAB2, DAPK1, DCLK1, DCLRE1B, DCTPP1, DDAH1, DDIAS, DENND2C, DENND3, DEPDC1B, DGKA, DHCR24, DHCR7, DIPK1A, DIRAS3, DIXDC1, DKC1, DKK1, DMC1, DNAJA3, DNAJC6, DPF1, DSN1, DSTN, DTX4, DTYMK, E2F1, E2F7, E2F8, EFHD1, EFNA5, EHBP1, EHD1, ELOVL1, ELOVL6, ENPP1, ENPP4, EOGT, EPB41L3, EPHB1, EPS8, ERFE, ERG28, ESPL1, EVA1A, EXO1, EXO5, EXOC6B, EXOSC2, EXOSC5, EXOSC8, EZR, F3, FADS1, FADS2, FAM124A, FAM151B, FAM43A, FANCC, FANCG, FARP1, FARP2, FAT4, FBLIM1, FBLN5, FBXL14, FBXO43, FDFT1, FEN1, FER, FERMT2, FERMT3, FGD4, FGF1, FGF2, FHL1, FIG4, FILIP1L, FITM2, FLT1, FNBP1, FNBP1L, FNDC3B, FNIP2, FOS, FOXC1, FOXL1, FOXN3, FOXO3, FOXRED2, FSTL1, FSTL3, FZD8, G0S2, GABARAPL1, GADD45B, GAL, GALE, GALNT5, GAN, GAP43, GARRE1, GART, GASK1B, GBP1, GCNT4, GDPD5, GFRA1, GGCT, GINS4, GLIS2, GNAI1, GNAO1, GNG11, GPAM, GPR107, GPR155, GPR21, GPRC5A, GPRIN1, GRAMD2B, GRAMD4, GREB1L, GREM1, GRIA3, GRID1, GRIK2, GSK3B, GTSE1, H2AX, H2AZ1, H2BC21, HACD1, HADH, HAUS8, HEATR5A, HECA, HEG1, HIF1A, HJURP, HMGA1, HMGA2, HMGB2, HMGCS1, HMGN1, HMGN2, HNRNPA1, HNRNPAB, HNRNPF, HPDL, HS3ST3A1, HSD17B6, HSPA2, HSPA9, HSPB1, HSPB3, HSPB7, HSPD1, HUNK, HYLS1, ICAM1, IDH1, IDI1, IDS, IFFO2, IGF1R, IGFBP4, IGFBP5, IL7R, ILF2, ILF3, IMPDH2, INCENP, INPP5A, INSIG1, IRAG1, IRF2BP2, ITGB4, ITGB8, ITSN1, JAZF1, JPH2, JUP, KANK1, KBTBD11, KCND3, KCNG1, KCNK2, KCNK6, KCNMA1, KCNMB4, KCTD10, KCTD20, KDM5B, KIAA1549, KIDINS220, KIF15, KIF22, KIF24, KIF2C, KIF4A, KIFC1, KISS1, KLF13, KLF2, KLF3, KLF5, KLF7, KLF9, KLHDC4, KMT2E, KRAS, KRT19, KRT34, KRT7, KRTAP1-5, KRTAP2-3, L1CAM, LAMA3, LATS2, LBH, LDB3, LDLR, LHFPL2, LIG1, LIMCH1, LIMS2, LIPA, LIPE, LMNB2, LMOD1, LPCAT1, LPP, LRP5, LRRC2, LRRC20, LRRC45, LSS, MAB21L1, MAD2L1, MALL, MAMLD1, MAP3K1, MAP3K8, MAPT, MARCHF3, MARCHF6, MBLAC1, MCAM, MCM2, MCM3, MCM4, MCM7, MCM8, MECOM, MEF2A, MEF2D, METTL1, MFAP5, MFSD6, MID1IP1, MIDEAS, MINDY2, MIS18A, MKX, MLEC, MMAB, MMP3, MN1, MND1, MOB4, MORF4L2, MRM2, MRPL24, MRPL32, MRPS34, MRPS6, MRTO4, MSMO1, MSRB3, MTSS2, MUC1, MYADM, MYEOV, MYH9, MYL9, MYO1E, MYO6, MYOCD, MYOF, MYORG, NAP1L4, NASP, NBEA, NCAPD3, NCAPH, NCKAP5, NCOA1, NDFIP2, NDRG1, NDST1, NDUFAF2, NDUFAF8, NEIL3, NETO2, NEXN, NFASC, NHSL3, NID2, NIPAL3, NIPAL4, NPEPPS, NPM3, NPTN, NPTX1, NR2C2AP, NREP, NRGN, NT5E, NTF3, NTN4, NUAK1, NUCLEOLIN, NUP107, NUP35, NXPH3, OAS3, ODF2, OLFM2, OLR1, ORC6, OSBPL2, OXTR, PAICS, PALLD, PAMR1, PAQR8, PARD3B, PARP2, PCBP3, PCDHB9, PCDHGB4, PCLAF, PCNA, PCYT1A, PDE3B, PDE5A, PDGFA, PDHB, PDLIM7, PDP1, PDSS1, PEAK1, PERP, PFAS, PGF, PHACTR3, PIEZO2, PIH1D2, PIK3CD, PIMREG, PIP5K1A, PKD2, PLCD3, PLCE1, PLCXD1, PLEKHA1, PLEKHA6, PLGRKT, PLSCR1, PLSCR4, PLXND1, POC1A, PODXL, POLD3, POLE2, PPAT, PPIF, PPIH, PPP1R13L, PPP1R14A, PPP1R3B, PRELP, PRICKLE1, PRIM1, PRLR, PRMT1, PRPS2, PRSS12, PRUNE2, PSEN1, PSEN2, PSG4, PSMC3IP, PSME2, PSRC1, PTBP3, PTGER2, PTGIS, PTK2B, PTMA, PTPN21, PTX3, PXDC1, RAB23, RAB30, RAB9A, RAD54L, RALA, RAN, RANBP1, RASGRP1, RASGRP2, RASSF2, RASSF3, RBM24, RBMS1, RBMS2, RBMX, RBPMS, RCC2, RECK, REXO5, RFC2, RFC4, RFC5, RFLNB, RGS9, RHOB, RHOBTB1, RHOJ, RHPN2, RIBC2, RIC1, RIOK3, RIPOR2, RNASEH2A, RNASEH2C, RNF111, RNF145, ROBO2, ROCK2, RPA1, RRM2, RSU1, RTTN, RUSC2, RUVBL1, RYBP, SAMD12, SC5D, SCARA3, SCARB1, SCD, SCUBE3, SECTM1, SEMA3C, SEMA3D, SEMA5A, SEPHS1, SERAC1, SERINC1, SERINC3, SERPINB1, SFXN3, SGCD, SGK1, SGPL1, SH3BP5L, SHANK2, SHISA9, SHISAL1, SIDT2, SKA1, SKA3, SLBP, SLC12A8, SLC15A4, SLC17A5, SLC19A1, SLC20A2, SLC22A23, SLC25A4, SLC2A1, SLC2A3, SLC35F2, SLC36A1, SLC38A1, SLC44A2, SLC71A1, SLC7A5, SLIT2, SNN, SNRNP40, SNRPD1, SNRPD3, SNTB1, SORBS1, SORBS2, SORT1, SPAG5, SPDL1, SPHKAP, SPTAN1, SPTLC2, SQLE, SRC, SREBF2, SRPX2, SSH1, SSRP1, SSX2IP, STARD4, STAT3, STAT5B, STC2, STK32B, STK38, STMN3, STOM, STX12, SUSD6, SWAP70, SYNC, SYNGR2, SYNPO2, SYT15, SYT7, TACC2, TAF5, TANGO6, TBC1D31, TCEAL4, TDRD7, TEAD3, TEDC1, TEDC2, TET1, TFAP2A, TFDP1, TGFB1I1, TGFBR1, THAP10, THBS2, THEMIS2, THOC3, TIMELESS, TIMP2, TINAGL1, TIPARP, TLCD1, TLE4, TMEM107, TMEM119, TMEM158, TMEM47, TMEM87A, TMTC2, TNFAIP1, TNFAIP2, TNFRSF10D, TNFRSF11B, TOB1, TOMM34, TOMM40, TONSL, TP53I11, TP53INP2, TPM4, TPRKB, TRAF2, TRAF5, TRAK1, TRAM1, TRAM2, TRIM68, TRNP1, TRPM4, TSC22D3, TSPYL4, TTC13, TTC39C, TTC9, TUBA1A, TUBB2A, TUBGCP3, TUFT1, UBAC2, UBE2C, UBE2S, UBE4B, ULK1, UMPS, UNC13B, USB1, USP53, UXS1, VCAM1, VCAN, VCL, VEGFC, VEPH1, VGLL3, VGLL4, VPS13D, WASF1, WBP1L, WDR1, WDR12, WDR4, WFDC1, WIPF1, WLS, WNT2, WNT5A, WNT7B, WWC1, WWC3, XRCC1, XYLB, ZDHHC7, ZFAND5, ZFP28, ZFP36, ZFP36L1, ZHX2, ZNF511, ZSWIM4, ZWINT

Column: 12964_2021_801_MOESM11_ESM.xlsx-DAR_HDF_PLX_vs_DMSO_8_h-Unnamed_5; 12964_2021_801_MOESM11_ESM.xlsx-DAR_HDF_PLX_vs_DMSO_8_h-Unnamed_7
Caption: observe a small, but increasing number of DARs over time (Fig. 5B; Additional file **10**)  Additional file 10: Tables S10A–B. Differentially accessible regions in HDF treated with 2 µM of vemurafenib, in comparison to the corresponding time-matched DMSO control
Genes (32): AGPAT4, ALKBH8, APBA1, ASB7, BPGM, DMAC1, DORIP1, EHD3, F2RL1, FBXL7, FHOD3, GTF3A, HS1BP3, ITPRIPL2, KCNC4, MAMDC2, MDFIC, MEAK7, MEF2C, NR5A2, NTM, PCNX1, PDSS2, PPL, PPP2R3A, PRDM1, PSMG4, SLC9B2, SMC4, TFB1M, TLR4, UTRN

Column: 12964_2021_801_MOESM11_ESM.xlsx-DAR_HDF_PLX_vs_DMSO_18_h-Unnamed_5; 12964_2021_801_MOESM11_ESM.xlsx-DAR_HDF_PLX_vs_DMSO_18_h-Unnamed_7
Genes (128): ABTB3, ACKR3, ACOT11, ADGRL2, ALDH1A1, ALDH9A1, ANXA3, ARSI, ASCC3, ASIC3, C18orf54, C1D, C9orf85, CCDC174, CCDC57, CCN5, CDK8, CEBPD, CKAP4, CREB5, CWC27, DAP, DEK, DEPDC1B, DHRS7B, DLC1, DLX2, DOCK2, DUSP5, EBLN2, ECI2, EPB41L5, EPHA4, ETNK1, ETV6, EYA1, FAM168B, FAP, FLRT3, FST, GGN, GRIK2, GTF2H5, GTF3A, GXYLT2, HPS5, HS1BP3, IFI27L1, IMMP2L, JARID2, KCNK3, KCNQ5, LANCL2, LHX9, LRCH2, LRIG1, LRIG3, LTBP4, LYPLAL1, MAP2K6, MARCHF4, MCTP2, MDFIC, METTL15, MTSS1, NCOA2, NDUFAF5, NEK7, NID1, NLRP1, NMD3, NR5A2, NT5E, NTNG1, PAG1, PARD3B, PCDH7, PDCD1LG2, PDLIM4, PKD2, PKP4, PORCN, PPFIBP1, PPIF, PTPN1, PTPRU, RAB3IP, RFK, RHBDD1, RMI2, RND3, RTKN2, SACK1G, SAMTOR, SEC24D, SEMA6D, SFRP2, SGMS1, SH2B3, SH3RF1, SLC35B4, SMAD7, SMC3, SMIM29, SNX19, SOCS6, SOWAHC, SOX4, SPARC, SSBP2, STK24, STX1A, SUMF1, TENM4, TENT5C, TFB1M, TIMCC, TOP1, TRIO, TSLIG3B, TSN, WASF3, WFDC1, YIPF5, ZEB1, ZNF133, ZNF385A, ZNF521

Column: 12964_2021_801_MOESM7_ESM.xlsx-DEG_SBcl2_PLX_vs_DMSO_18_h-Unnamed_2
Caption: Ensembl identifiers with no official gene symbol were filtered out, retaining a total of 12,8**6**  Additional file 6: Tables S6A–D. Differentially expressed genes in SBcl2 and WM3438 treated with 2 µM of vemurafenib, in comparison to the corresponding time-matched DMSO control
Genes (915): AARS1, AASS, ABCB4, ABCG2, ABHD16A, ABHD17C, ABTB2, ABTB3, ACAA2, ACSS2, ACTN2, ADAM19, ADAMTS1, ADAMTS9, ADCY8, ADD3, ADGRG1, ADHFE1, ADM2, AFDN, AJUBA, AKIRIN2, ALAS1, ALCAM, ALDH1A3, ALDH3B1, ALDH6A1, ALDH7A1, ALG6, ALG9, ALPK1, AMOT, AMOTL1, AMPD3, ANGPTL4, ANK2, ANKH, ANKRD42, ANKRD44, ANLN, ANTXR1, ANTXR2, ANXA4, ANXA6, AOPEP, AP1S1, APOBEC3C, APOBEC3D, APOBEC3F, APOBEC3G, APOLD1, ARHGAP24, ARHGAP26, ARHGAP29, ARHGAP31, ARHGEF10, ARHGEF17, ARHGEF2, ARL4C, ARNT2, ASB2, ASNS, ASPH, ASPM, ATAD2, ATAD5, ATF4, ATG13, ATG16L1, ATOH8, ATP12A, ATP1A1, ATP1B1, ATXN1, B4GALT5, B4GALT6, BACE2, BACH2, BCAN, BCAR3, BCHE, BCL2A1, BEGAIN, BHLHE40, BHLHE41, BLTP3A, BMERB1, BMF, BMP2K, BMP6, BMP7, BMP8B, BMPR1B, BRCA1, BTBD3, BTG1, BTG2, BUB1, BUB1B, C10orf90, C1QTNF6, C1R, C1orf122, C1orf198, C8orf58, CA10, CA8, CACNA1H, CADM1, CADPS, CALD1, CAMK4, CAMLG, CAP2, CAPN2, CARS1, CASP9, CASS4, CAT, CAV1, CBS, CCBE1, CCDC18, CCDC71L, CCDC80, CCDC9B, CCN1, CCNA2, CCND1, CD22, CD44, CD55, CD58, CD59, CD9, CD96, CDC42EP3, CDC42SE1, CDCA3, CDCA7, CDCA7L, CDCP1, CDK14, CDKN1B, CDKN2B, CDKN2C, CDKN3, CEBPB, CEBPG, CEMIP, CENPE, CENPF, CENPI, CEP192, CEP55, CERT1, CFAP298, CFH, CFI, CGN, CHAF1B, CHD3, CHKB, CHMP7, CHST11, CHST2, CHST4, CIT, CLIC4, CLIP3, CLIP4, CMTM7, CNIH3, CNTN3, CNTNAP1, CNTNAP3, CNTRL, COL12A1, COL13A1, COL6A3, COL9A2, COLEC12, CORO2B, CPE, CPEB4, CREB5, CRIM1, CRTAC1, CRYBG1, CSF2RA, CSGALNACT1, CSRNP1, CSRP2, CST1, CTH, CTHRC1, CTSB, CTSL, CXCL8, CYP1A1, CYP1B1, CYP2U1, CYRIA, DAP, DAPK2, DAZAP2, DBI, DBP, DCBLD1, DCBLD2, DDB2, DDIT3, DEPTOR, DGKG, DHFR, DHTKD1, DIAPH3, DIRAS1, DKK1, DLG1, DLG3, DLGAP5, DNAJB9, DNER, DNMBP, DNTTIP1, DOCK4, DONSON, DPYSL2, DPYSL3, DRC9, DRD2, DSP, DTNA, DUSP10, DUSP16, DUSP4, DUSP5, DUSP6, EAF1, EDEM1, EDEM3, EFEMP1, EGR1, EGR2, EGR3, EHHADH, EIF1, EIF4EBP1, ELK3, ELOVL2, ELOVL5, ELOVL7, EML4, EMP1, EMP2, ENAH, ENDOD1, ENO2, EPAS1, EPHA4, EPHA5, EPHB1, EPRS1, ERCC1, EREG, ERN1, ERO1B, ERRFI1, ESPN, EVA1A, EVA1C, EZR, FABP3, FAM107B, FAM111B, FAM124A, FAM133B, FAM167A, FAM219B, FAM241B, FAM3C, FAM43A, FAM78B, FAT4, FAXC, FAXDC2, FBXL13, FCGR2A, FCGR2B, FCRLB, FERMT2, FGF14, FGFR1, FHDC1, FHL1, FHOD3, FIGN, FKBP1A, FKBP5, FLG, FLOT1, FLVCR2, FMNL2, FMNL3, FN1, FNDC3B, FOS, FOSL2, FOXC1, FOXO6, FRAS1, FRMD4A, FRMD4B, FRMD6, FRMD7, FSTL1, FUCA1, FUT8, FYN, FZD7, GALM, GALNT7, GARS1, GAS2L3, GASK1B, GCLC, GCLM, GDF15, GFPT2, GLDC, GLRX, GNAI1, GNAL, GNG7, GNPDA1, GOSR2, GPAT3, GPM6A, GPNMB, GPR137B, GPR153, GPR84, GPSM2, GPT2, GRAMD4, GRB10, GRIN2A, GRPEL1, GRPEL2, GSS, GSTA4, GYPC, HACD1, HAS2, HAX1, HBEGF, HBP1, HEG1, HELLS, HES1, HEY1, HK2, HLA-DPA1, HLA-DRA, HMGA1, HMGA2, HMGB2, HMGN5, HRH2, HS3ST3A1, HSPA4L, HSPA5, HTR7, HTRA1, HTT, ICAM1, ICOSLG, ID2, IDH2, IER2, IFIT1, IFIT2, IFIT3, IFNGR2, IFT81, IGF1R, IGFBP3, IGFBP4, IGSF3, IL11, IL1RAPL2, INSIG1, IQGAP2, IRS1, ITGA1, ITGA10, ITGA11, ITGA2, ITGA6, ITGA7, ITGB8, ITPR1, ITPRIP, ITSN1, IVNS1ABP, JAG1, KCNIP2, KCNIP3, KCNJ2, KCNN2, KDM7A, KDSR, KIAA0040, KIAA1549L, KIAA1671, KIF11, KIF20A, KIF20B, KIF21B, KIF3C, KIF4A, KIRREL1, KIT, KLF10, KLF9, KLHL21, KMT2A, KRT79, LACTB, LAMA3, LAMB3, LARP6, LGI2, LGI3, LGR4, LGR6, LHFPL6, LHX4, LIF, LIMA1, LMNB1, LMO4, LMO7, LPAR1, LPAR5, LPCAT1, LPCAT2, LRBA, LRCH1, LRP8, LRRC4B, LRRC8C, LRRN4CL, LTAP1, LTBP1, LURAP1L, LYPD6, LZTS3, MAB21L1, MAFF, MALT1, MAML2, MAN1C1, MANF, MAP2, MAP2K6, MAP3K8, MAP4K4, MAPKAPK3, MAPRE3, MARCKSL1, MARS1, MAST4, MBP, MCFD2, MCL1, MCM10, MCM3, MCM4, MCM6, MED8, MEIS2, MEX3C, MFAP2, MICB, MID1, MIEF1, MITF, MKI67, MLLT11, MMP1, MMP14, MMP2, MOAP1, MOK, MREG, MRPL36, MSI2, MSRB3, MSX1, MTCL1, MTHFD1L, MTHFD2, MTSS1, MTUS1, MXD1, MYBPH, MYC, MYEOV, MYLK, MYO10, MYO1E, MYO5B, MYORG, NAB2, NABP1, NAV1, NAV3, NCAPD2, NCAPG2, NCF4, NDRG1, NDRG4, NDST3, NECTIN3, NET1, NEURL1B, NFYB, NGFR, NHSL1, NIBAN1, NMT2, NNT, NOL4L, NOS2, NOX5, NPAS2, NPC1, NPC2, NPEPPS, NPIPA5, NPIPB3, NQO2, NR3C1, NRCAM, NREP, NRN1, NRP1, NRROS, NT5E, NTN4, NTPCR, NUAK2, NUSAP1, NXN, OAS3, OLFML2A, OPHN1, OPTN, ORAI3, OSBP2, OSBPL6, OTUB2, P2RX7, P3H2, PABPC1L, PAEP, PAG1, PAM, PAQR8, PARD3B, PARP1, PARP9, PCDH18, PCDHB13, PCK2, PCNA, PCYOX1L, PDE4B, PDE5A, PDGFA, PDGFC, PDGFRL, PDIA5, PDP1, PEG10, PELI2, PELO, PER3, PFDN2, PFKFB3, PHLDA1, PHLPP1, PIGH, PIK3C2B, PIK3R3, PIP4P2, PITPNC1, PKP4, PLAAT3, PLAUR, PLCB4, PLCG1, PLCXD3, PLEKHA3, PLEKHB1, PLEKHM3, PLK2, PLOD2, PLPP5, PLS3, PMAIP1, PMEPA1, PMP22, PNP, PNPLA3, POLA2, POLR3D, POLR3K, POPDC3, PORCN, POU2F2, PPM1M, PPP1R15A, PPP1R18, PPT2, PRC1, PRDM8, PREX1, PRKCD, PRKCE, PRNP, PROM1, PRRG4, PRSS16, PRUNE2, PSAT1, PSD3, PSME1, PSPH, PSRC1, PTGER4, PTK2, PTMA, PTPN3, PTPRE, PXN, PYGB, PYGO1, PYROXD2, QPRT, RAB38, RAB7A, RAP2B, RASA1, RASGEF1A, RASGRP3, RBFOX2, RBM12B, RBM20, RCSD1, RDH10, RFLNB, RFX3, RGMB, RGS17, RGS20, RHBDD1, RHOBTB3, RHOJ, RIMS2, RIN2, RIPK4, RNF145, RNF182, RNF41, RNF43, RNF7, RNLS, RPL12, RPL37A, RPL4, RPS6KA1, RUNX3, S100A13, S100A16, S100A6, S1PR3, SACK1D, SAMD4A, SARS1, SASH1, SCD, SCG2, SDC3, SEC14L2, SEC24D, SEL1L3, SEMA3C, SEMA5A, SEMA6D, SEMA7A, SERPINA1, SERPINB8, SERPIND1, SERPINE1, SERPINE2, SESN1, SESN2, SETBP1, SFRP1, SH2B3, SH3BGRL3, SH3BP4, SH3KBP1, SH3PXD2A, SH3RF1, SH3TC2, SHANK1, SHMT1, SHMT2, SHROOM2, SIGLEC15, SIK1, SIPA1L1, SIPA1L2, SIRPG, SLA, SLC15A3, SLC16A2, SLC16A6, SLC1A3, SLC1A4, SLC20A1, SLC25A23, SLC25A37, SLC2A3, SLC31A1, SLC38A2, SLC39A1, SLC39A11, SLC3A2, SLC44A1, SLC45A2, SLC6A15, SLC7A11, SLC7A8, SLC9A7, SLCO4A1, SLFN5, SLIT3, SLITRK4, SLITRK5, SLITRK6, SLK, SMAGP, SMARCA1, SMC1A, SMC4, SMURF1, SMURF2, SNCA, SNX7, SOCS3, SORT1, SOX13, SPAG5, SPARC, SPATA2, SPATS2L, SPP1, SPRED2, SPRY2, SPRY4, SPTAN1, SPTBN1, SRPX, ST3GAL1, ST3GAL5, ST6GAL1, ST6GALNAC2, STARD13, STARD5, STAT1, STC1, STK17A, STK17B, STK26, STK40, STKLD1, STMN1, STN1, STON1, STX18, STX1A, STX3, STXBP2, STXBP6, SUFU, SVIL, SYNE2, SYNJ2, SYNPO2, SYT15, TACC2, TANC1, TBC1D8, TBX3, TCF7, TENM3, TFAP2A, TFE3, TGFA, TGFB3, TGFBR2, TGIF1, TGIF2, TGM2, THEMIS2, THSD4, TIE1, TIMELESS, TIMP1, TIMP3, TIPARP, TJP2, TLCD4, TLN2, TM4SF1, TMCC3, TMED4, TMEM117, TMEM131, TMEM131L, TMEM14A, TMEM158, TMEM163, TMEM268, TMEM50B, TMT1B, TNC, TNFRSF10B, TNFRSF11B, TNFRSF1B, TNFRSF21, TNIK, TOP2A, TOR1A, TP53INP2, TP53TG3D, TPD52L2, TPM1, TPX2, TRANK1, TRIB1, TRIB2, TRIB3, TRIM22, TRIO, TRPC1, TRPC4, TRPM3, TSC22D1, TTLL7, TUBA1A, TUBA1B, TUBB, TUBE1, TUFT1, TUT7, UBASH3B, UBE2C, UBN1, UCN2, UFSP1, UHRF2, USP2, USP43, UTRN, VANGL2, VCL, VEGFA, VEGFC, VEPH1, VIM, VLDLR, VMA12, VSIG10, WARS1, WIPF1, WIPI1, WLS, WT1, WWTR1, XBP1, XPOT, YARS1, YPEL2, YRDC, ZBED5, ZBTB38, ZCCHC2, ZCCHC24, ZDHHC23, ZEB1, ZFAND3, ZNF275, ZNF385D, ZNF395, ZNF521, ZNF608, ZNF703, ZNF792, ZSWIM9

Column: 12964_2021_801_MOESM7_ESM.xlsx-DEG_SBcl2_PLX_vs_DMSO_24_h-Unnamed_2
Genes (1225): AADAT, AANAT, AARS1, AASS, ABCB1, ABCB4, ABCC12, ABCC2, ABCG2, ABI3BP, ABLIM1, ABTB2, ABTB3, ACAA2, ACAD10, ACSS2, ADAM12, ADAM19, ADAM22, ADAM23, ADAMTS9, ADCY8, ADD3, ADGRF1, ADGRG1, ADGRG6, ADHFE1, ADM2, ADTRP, AFDN, AJUBA, AKAP12, ALAS1, ALCAM, ALDH1A3, ALDH1L2, ALDH3B1, ALDH5A1, ALDH7A1, ALG6, ALK, ALPK1, AMOT, AMOTL1, AMPD3, ANKH, ANKRD11, ANKRD18B, ANKRD28, ANKRD30B, ANKRD42, ANKRD44, ANLN, ANP32E, ANTXR1, ANTXR2, ANXA4, ANXA6, AOPEP, AP1M2, AP1S1, AP2B1, APOBEC3C, APOBEC3D, APOBEC3F, APOBEC3G, APOL1, APOLD1, ARHGAP24, ARHGAP25, ARHGAP29, ARHGAP31, ARHGEF10, ARHGEF17, ARHGEF2, ARID5A, ARL4C, ARL6IP1, ARL6IP6, ARRB1, ASAP3, ASB1, ASB2, ASB6, ASB9, ASF1B, ASNS, ASPH, ASPM, ASXL1, ATAD2, ATAD5, ATF4, ATG16L1, ATOH8, ATP12A, ATP1A1, ATP1B1, ATXN1, B3GALT5, B4GALT1, B4GALT5, B4GALT6, BACH2, BARD1, BBS2, BCAN, BCAR3, BCKDHB, BHLHE40, BHLHE41, BICC1, BIN3, BIRC5, BLM, BLOC1S4, BMERB1, BMP2K, BMP4, BMP6, BMP7, BMP8B, BNC2, BRCA1, BRIP1, BTBD3, BTG1, BTG2, BTN2A2, BUB1, BUB1B, BUD23, BUD31, C10orf90, C19orf12, C1QL4, C1QTNF6, C1orf115, C1orf198, C1orf53, C4orf33, C8orf58, CA10, CA8, CADM1, CALD1, CALML4, CAMK2N1, CAMK4, CAMLG, CAP2, CAPN2, CAPS2, CARMIL1, CARS1, CASP2, CASQ2, CASS4, CAT, CATSPER2, CAV1, CBS, CBX5, CCBE1, CCDC18, CCDC9B, CCN1, CCNA2, CCNB1, CCND1, CCNE2, CCPG1, CD22, CD44, CD55, CD58, CD59, CD83, CD9, CD96, CDC25C, CDC42EP2, CDC42EP3, CDC42SE1, CDC6, CDC7, CDCA2, CDCA3, CDCA7, CDCA7L, CDCA8, CDCP1, CDH2, CDK14, CDK2, CDK7, CDKN1B, CDKN2B, CDKN2C, CDKN3, CDON, CDS1, CEACAM1, CEBPB, CEBPD, CEBPG, CEMIP, CENPE, CENPF, CENPI, CENPS, CEP192, CEP55, CFH, CFI, CGN, CGNL1, CHAF1B, CHD3, CHEK1, CHEK2, CHMP4B, CHMP7, CHST11, CIT, CKAP2, CKAP5, CLBA1, CLIC4, CLIP4, CLMN, CLSPN, CMTM7, CNIH3, CNKSR3, CNPY4, CNTN3, CNTNAP1, CNTNAP3, CNTNAP3B, CNTRL, COL12A1, COL13A1, COL19A1, COL6A3, COLEC12, COPG1, COQ10B, COQ2, COQ7, CORO2B, CPA4, CPE, CPLANE1, CPS1, CREB5, CREBL2, CREG1, CREG2, CRIM1, CRYBG1, CSE1L, CSF2RA, CSGALNACT1, CSRNP1, CSRP1, CST1, CTCFL, CTHRC1, CTNNBIP1, CTSB, CTSL, CTSS, CTSV, CX3CL1, CXCL8, CYFIP2, CYP1A1, CYP1B1, CYP2U1, CYP4F11, CYRIA, CYSTM1, DAP, DAZAP2, DBI, DBP, DCBLD1, DCBLD2, DCLRE1B, DDB2, DDIT3, DDX60, DEPDC1B, DGKG, DHFR, DHTKD1, DIAPH1, DIAPH3, DIRAS1, DKK1, DLG1, DLG3, DLGAP5, DLX2, DNAJB9, DNER, DNMBP, DNTTIP1, DOCK10, DOCK4, DONSON, DOP1B, DPYSL2, DPYSL3, DPYSL5, DRD2, DTL, DTNA, DUSP16, DUSP4, DUSP5, DUSP6, DUSP7, DYNLRB1, DYNLT3, DYSF, DZIP3, E2F2, E2F8, EAF1, EBF1, ECE1, ECT2, EDEM1, EDEM3, EDIL3, EDNRB, EEF1B2, EFEMP1, EGLN3, EGR1, EGR3, EHHADH, EID3, EIF1, EIF2S2, EIF4B, EIF4EBP1, ELK3, ELOVL5, ELOVL7, EML4, EMP1, EMP2, ENAH, ENDOD1, ENO2, EPAS1, EPHA4, EPHA6, EPHB1, ERC1, ERCC1, EREG, ERG28, ERN1, ERO1B, ESCO2, ETS1, EVA1A, EVA1C, EXO1, EYA1, EYA4, F11R, FAABTP, FABP3, FABP5, FADS1, FAM107B, FAM111A, FAM111B, FAM167A, FAM171B, FAM174A, FAM229B, FAM3C, FAM43A, FANCC, FANCD2, FANCI, FAT4, FAXDC2, FBXL13, FBXL2, FBXO43, FCER1G, FCGR2B, FCMR, FEN1, FGF14, FGFR1, FGFRL1, FHDC1, FHL1, FHOD3, FIGN, FIGNL1, FIRRM, FKBP5, FLG, FLOT1, FMNL2, FMNL3, FMO5, FN1, FN3KRP, FNDC3B, FOS, FOSB, FOSL2, FOXM1, FOXO6, FRAS1, FRMD4A, FRMD4B, FRMD6, FRMD7, FRRS1, FSTL1, FUCA1, FUS, FUT8, FXYD5, FYN, FZD7, GALM, GALNT7, GARS1, GAS2L3, GAS6, GASK1B, GATA6, GBA2, GBP4, GBX2, GDF15, GFPT2, GGH, GINS1, GINS2, GJC1, GLDC, GLRX, GMNN, GNAI1, GNG7, GOLGA2, GOLGA7B, GOLIM4, GOLM1, GOSR2, GPAT3, GPM6A, GPNMB, GPR137B, GPR153, GPR155, GPR160, GPR19, GPRC5A, GPSM2, GPT2, GRAMD4, GRB10, GRIN2A, GRK3, GRPEL1, GRPEL2, GSKIP, GSN, GTSE1, GUCY1A2, GXYLT2, GYPC, H2AZ2, HACD1, HACD2, HAPSTR1, HAS2, HAX1, HBEGF, HEG1, HELLS, HERC5, HES1, HEY1, HFE, HGSNAT, HHAT, HIPK2, HK2, HLA-DMA, HLA-DPA1, HLA-DRA, HLA-DRB5, HMCN1, HMGA1, HMGA2, HMGB1, HMGB2, HMGB3, HMGN2, HMGXB3, HMOX2, HNRNPU, HOOK1, HOXA13, HOXB3, HOXB5, HPCAL4, HPSE, HS3ST3A1, HSPA4L, HSPA5, HTR7, HTRA1, HTT, HYCC1, ICAM1, ICOSLG, ID2, ID3, IDH2, IER2, IER3, IFI27L1, IFIT1, IFIT2, IFIT3, IFNGR2, IFT81, IGF1R, IGFBP3, IGFBP4, IGFBP5, IGSF3, IL11, IL13RA2, IL1R1, IL1RAPL2, IL7R, INHBA, INSIG1, IPO9, IQGAP2, ISG20, ITGA1, ITGA10, ITGA11, ITGA2, ITGA5, ITGA6, ITGA7, ITGAV, ITGB8, ITPR1, ITPRIP, ITSN1, IVNS1ABP, JAG1, JPT1, JUND, KATNAL2, KBTBD7, KCND1, KCNJ2, KCTD15, KCTD5, KDM7A, KHDRBS3, KIAA0040, KIAA0319, KIAA1191, KIAA1549L, KIF11, KIF15, KIF20A, KIF20B, KIF21B, KIF23, KIF3C, KIF4A, KIRREL1, KIRREL3, KIT, KITLG, KLF10, KLF9, KLHL21, KLHL23, KMT2A, KNL1, KNTC1, KPNA2, KRT79, KRT81, KRT86, KSR1, LAMA3, LAMB3, LAPTM4B, LARP6, LBR, LGI2, LGR4, LGR6, LHFPL6, LHX4, LIF, LIMA1, LIPA, LMNB1, LMO7, LOXL3, LPAR1, LPCAT1, LPCAT2, LRCH1, LRP4, LRP8, LRRC8C, LSAMP, LSM10, LTAP1, LTBP1, LYNX1, LYPD6, LZTS3, MAF, MAGI1, MAGI3, MALT1, MAML2, MAN1C1, MAP2, MAP2K1, MAP3K8, MAP4K4, MAPKAPK3, MARCKSL1, MARK3, MAST4, MASTL, MATN2, MBOAT1, MBP, MCC, MCCC1, MCFD2, MCL1, MCM10, MCM3, MCM4, MCM6, MDC1, MDGA1, MEF2D, MEGF10, MEIS2, MELK, MEX3C, MFSD6, MGAT5, MGST2, MICB, MID1, MINAR1, MITF, MKI67, MMP1, MMP14, MMP2, MOK, MORN4, MOXD1, MPP1, MR1, MREG, MRPL15, MRPS18B, MSH6, MSI2, MSRB3, MSX1, MTHFD1, MTHFD2, MTSS1, MTUS1, MX2, MXD1, MXI1, MYBL1, MYBPH, MYC, MYEOV, MYLK, MYO10, MYO1E, MYO5B, MYO9A, MYORG, NAB2, NABP1, NANOS1, NAP1L5, NASP, NAT9, NAV1, NAV3, NCALD, NCAPD2, NCAPG, NCAPG2, NCAPH, NCF4, NDC80, NDRG1, NDRG2, NDRG4, NDST3, NDUFAF4, NECAB2, NECTIN3, NEGR1, NEK6, NES, NET1, NEURL1B, NFATC1, NFE2, NFIA, NGFR, NHSL1, NIBAN1, NIBAN2, NMT2, NNT, NOL4L, NOMO1, NOS2, NOX5, NPAS2, NPC1, NPC2, NPEPPS, NPIPB3, NR2F2, NR3C1, NREP, NRG4, NRN1, NRP1, NRP2, NRROS, NSD2, NSFL1C, NT5E, NTN4, NTPCR, NUAK2, NUDT6, NUMB, NUP107, NUP93, NUSAP1, NXN, OAS3, OLFML2A, OPHN1, ORC1, ORC3, OSBP2, OTUB2, P2RX7, P3H2, PAEP, PAG1, PALLD, PAM, PAPPA2, PAQR8, PARD3B, PARP2, PARP9, PATJ, PBLD, PBX1, PCDH18, PCDH7, PCDHGC3, PCLAF, PCLO, PCNA, PCYOX1L, PDE11A, PDE4B, PDE4DIP, PDE5A, PDE8A, PDGFA, PDIA5, PDP1, PDZD2, PDZRN3, PEG10, PELI2, PELO, PER3, PFDN2, PFDN4, PFKFB3, PHACTR4, PHC2, PHLDA1, PHLPP1, PIGU, PIK3C2B, PIK3R3, PIM1, PITPNC1, PKP4, PLAUR, PLCB4, PLEKHA2, PLEKHA6, PLEKHG1, PLEKHH2, PLK2, PLK3, PLOD2, PLSCR4, PMEPA1, PMP22, POFUT2, POLA2, POLH, POLQ, POLR3D, POPDC3, POU2F2, PPARGC1A, PPEF1, PPM1M, PPP1R15A, PPP1R18, PPP1R3F, PPT2, PPTC7, PRC1, PRDM8, PREX1, PRICKLE1, PRKCD, PRKCE, PRNP, PRODH, PRRG4, PRSS12, PRSS23, PRSS33, PRUNE2, PSAT1, PSD3, PSG5, PSPH, PSRC1, PTGER4, PTK2, PTMA, PTPN3, PXDC1, PXMP2, PXN, PYGB, PYROXD2, RAB17, RAB30, RAB38, RAB3C, RACGAP1, RACK1, RAD51, RAD51C, RAD54L, RALGDS, RAP2B, RASA1, RBBP4, RBBP7, RBFOX2, RBL1, RBM47, RBMS3, RCSD1, RDH10, RDH5, RFC4, RFC5, RGMB, RGS10, RGS17, RGS20, RHOBTB3, RHOJ, RIMS2, RIN2, RIPK4, RMI2, RNASEH2B, RNASEL, RNF145, RNF182, RNF41, RNF7, ROBO1, ROBO4, ROPN1B, ROR1, RPA1, RPGR, RPL11, RPL12, RPL32, RPL37A, RPL4, RPL7A, RPS10, RPS11, RPS14, RPS18, RPS3, RPS4X, RPS6KA1, RPUSD4, RRM1, RRM2, RSAD1, RTN4RL1, RUNX3, S100A13, S100A16, S100A6, S1PR3, SACK1A, SACK1D, SAMD4A, SAMHD1, SARS1, SASH1, SCD, SCG2, SDC3, SEC14L2, SEL1L3, SELENOS, SEMA3C, SEMA5A, SEMA6D, SEMA7A, SEPHS1, SEPTIN3, SERPINA1, SERPINB8, SERPIND1, SERPINE1, SERPINE2, SESN1, SESN2, SETBP1, SETMAR, SFRP1, SFT2D2, SGCE, SH2B3, SH3BGRL3, SH3BP4, SH3KBP1, SH3PXD2A, SH3RF1, SH3TC2, SHCBP1, SHMT1, SHMT2, SHROOM2, SHTN1, SIGLEC15, SIK1, SIPA1L1, SIPA1L2, SIRPG, SIX1, SLA, SLC15A3, SLC16A2, SLC16A6, SLC16A7, SLC17A5, SLC20A1, SLC25A37, SLC35D2, SLC38A2, SLC39A1, SLC39A11, SLC44A1, SLC44A2, SLC45A2, SLC6A15, SLC7A11, SLC7A8, SLC9A5, SLC9A7, SLCO4A1, SLFN5, SLIT3, SLITRK4, SLITRK6, SLK, SMAGP, SMC1A, SMC2, SMC4, SMOX, SMURF1, SMURF2, SNCA, SNX7, SOCS3, SORT1, SOX10, SOX13, SPAG5, SPARC, SPATA13, SPATA2, SPATS2L, SPC24, SPP1, SPRED2, SPRING1, SPRY2, SPRY4, SPSB1, SPTAN1, SPTBN1, SRPX, SRSF12, ST3GAL1, ST3GAL5, ST6GALNAC2, STARD13, STAT1, STC1, STIL, STK17A, STK17B, STK40, STMN1, STN1, STOM, STON1, STRIP2, STX18, STX1A, STX3, SUFU, SVIL, SYNE2, SYNJ2, SYNPO2, SYT11, SYT15, SYT17, SYT5, SYTL2, TACC2, TANC1, TANC2, TBC1D1, TBC1D22B, TBC1D8, TBX3, TCEAL3, TCF19, TCF7L1, TENM3, TFAP2A, TFE3, TFPI2, TGFA, TGFBR2, TGIF1, THSD4, TICRR, TIE1, TIMELESS, TIMP1, TIMP3, TIPARP, TJP2, TK2, TLCD4, TLN2, TLR3, TM4SF1, TMCC3, TMED4, TMEM131, TMEM131L, TMEM144, TMEM14A, TMEM158, TMEM163, TMEM86A, TMEM97, TMPO, TMT1B, TNC, TNFRSF10B, TNFRSF11B, TNFRSF19, TNFRSF21, TNFSF10, TOP2A, TP53, TP53INP2, TPD52L1, TPD52L2, TPM1, TPRG1L, TPX2, TRAM2, TRANK1, TRIB1, TRIB2, TRIB3, TRIM22, TRIM5, TRIM6, TRMT9B, TRPC4, TRPM3, TSC22D1, TSPAN5, TTF2, TTLL7, TUBA1A, TUBA1B, TUBB, TUBE1, TUFT1, TUT7, TVP23B, TWIST2, TXNDC16, TYMS, UACA, UBASH3B, UBE2E3, UBN1, UBQLN4, UCN2, UHRF2, UNG, USP13, USP43, UTRN, VCL, VEGFA, VEPH1, VGF, VIM, VLDLR, VMP1, VPS35L, VSIG10, VSTM2L, WARS1, WDHD1, WDR76, WIPF1, WIPI1, WLS, WT1, WWTR1, XBP1, XPO1, XPOT, YARS1, YPEL2, YRDC, ZBTB9, ZCCHC24, ZDHHC23, ZEB1, ZFAND2A, ZFAND3, ZFP36L1, ZNF180, ZNF254, ZNF287, ZNF365, ZNF367, ZNF385D, ZNF428, ZNF521, ZNF608, ZNF697, ZNF703, ZNF713, ZNF714, ZNF792, ZNF813, ZWINT
